Paper: PMC11968290
Source: Rummagene, which extracts columns of genes from supplementary tables. Genes are given as human symbols even where the study used another organism, and not in the table's order.

Column: mmc1.docx-1-Protein
Genes (12): PTGS2, GAPDH, YY1, ACO1, NFS1, YAP1, IREB2, FXN, ISCU, TFRC, TEAD1, FTH1
